Gene lists read by software from the paper's tables and supplementary files (Rummagene). Names were converted to human gene symbols, whatever the organism studied; row order is not kept.

Genes (8): NOTCH4, HSPA1L, LTA, TRIM27, BAG6, RING1, HLA-DOB, HLA-DOA
Column: 41598_2020_Article_79369.nxml--Gene
Caption: with the risk of relapse, GVHD, CMV infection and survival rate. A total of **4**  The candidate SNPs that are within 500 bps upstream or downstream of the sourced SNPsHCP5NOTCH4HLA-DOALTAHSPA1LBAG6RING1TRIM27HLA-DOB

Paper: PMC7809291
